Paper: PMC11447253
Gene lists read by software from the paper's tables and supplementary files (Rummagene). Names were converted to human gene symbols, whatever the organism studied; row order is not kept.

Column: 12276_2024_1310_MOESM1_ESM.pdf-12-Gene
Genes (8): NPS, AKAP4, SGMS2, WDR45B, ABCB8, SLC6A6, SEC24B, NONO

Column: 12276_2024_1310_MOESM1_ESM.pdf-27-Unnamed_0
Genes (9): HGF, IL27, CXCL8, EGF, ANG, DKK3, IGF1, NFKB1, PTGS2

Column: 12276_2024_1310_MOESM1_ESM.pdf-28-Unnamed_0
Genes (8): PTGS2, PTEN, CXCL8, IGF1, NFKB1, CDH1, IL27, DKK3
